Paper: PMC6306349
Gene lists read by software from the paper's tables and supplementary files (Rummagene). Names were converted to human gene symbols, whatever the organism studied; row order is not kept.

Column: main.nxml--Gene_symbol
Caption: and HMGA2 (p.S105I), SNAI1 (p.R224P) and CST3 (p.R79S) had only 1 rare nonsynonymous variant (**Table 3**)  Rare variants of 7 candidate genes associated with TAPVCVAV2GXYLT1HMGA2CST3SNAI1ZDHHC8CLTCL1
Genes (26): WDR54, MNT, ZDHHC8, WWTR1, SERF1B, ASB9, MARCHF9, RAC3, ARX, CA14, NME5, CRISP1, ABCG5, RGPD5, RHCG, RGPD6, HMGA2, ESX1, SNAI1, SERF1A, NUS1, HOXD9, VAV2, CLTCL1, ANKRD7, CST3

Column: main.nxml--Gene; mmc2.docx-1-Gene; mmc2.docx-4-Gene
Genes (7): SNAI1, HMGA2, CST3, VAV2, GXYLT1, ZDHHC8, CLTCL1

Column: mmc2.docx-0-Gene
Caption: Supplementary tables
Genes (27): GJA1, TYMP, WDR54, SEMA3D, VAV2, CST3, FCER2, ATM, WWTR1, ANKRD6, NKX2-5, ANGPT2, ENG, MNT, CLTCL1, SNAI1, KDR, SMG1, ANKRD1, GXYLT1, PCDHA1, ZDHHC8, FGF2, RAC3, NUS1, RBP5, HMGA2

Column: mmc2.docx-2-Gene
Caption: Supplementary tables
Genes (9): PCDHA1, PABPC3, OR8U1, MUC6, FCER2, SNAI1, GXYLT1, MUC3A, MUC20

Column: mmc2.docx-3-Gene_Symbol
Caption: Supplementary tables
Genes (12): ANKRD1, NRP1, ZIC3, GJA1, KDR, SEMA3D, RBP5, SGCD, SMAD1, NKX2-5, ACVRL1, PDGFRA
